Source: Rummagene, which extracts columns of genes from supplementary tables. Genes are given as human symbols even where the study used another organism, and not in the table's order.

Genes (35): ANAPC5 BUB3 CCNA2 CCNB1 CDC23 CDC25A CDC25B CDC6 CDK2 CDKN1A CDKN1B CDKN2B DBF4 E2F2 E2F5 GADD45A GADD45G MAD2L1 MCM2 MCM3 MCM4 MCM6 MYC ORC6 PCNA PRKDC SKP1 SKP2 SMC1A WEE1 YWHAE YWHAG YWHAH YWHAQ YWHAZ
Column: jcav13p2397s3.xlsx-Heatmap_of_cell_cycle-Unnamed_0
Caption: Supplementary table 2  Click here for additional data file

Paper: PMC9174845
